Paper: PMC5501811
Source: Rummagene, which extracts columns of genes from supplementary tables. Genes are given as human symbols even where the study used another organism, and not in the table's order.

Column: 41598_2017_5102_MOESM6_ESM.xlsx-Apical-Unnamed_2
Caption: Supplementary Dataset 5
Genes (79): CD82, SLC23A2, GNB2, ANXA1, RBP1, AKR1A1, BSG, ANXA6, PGAM1, EGF, EDIL3, DNAJA2, BST1, CNDP2, GSTP1, TTYH2, ITGB8, SLC7A5, CA14, VAMP3, TSG101, ANXA8, CD276, RDX, CD63, SLC39A12, YWHAZ, GPM6B, RAC3, PPIA, SYPL1, PEBP1, GPM6A, SLC16A1, CPNE2, ATP1A1, SDCBP, SLC5A3, ANXA2, HSPA2, HSPA1B, MYO10, TAGLN, ANXA7, ITGB5, HSP90AA1, MME, GPRC5C, YWHAH, VAT1, ANXA11, NHERF1, CTNND1, ST13, CD151, RALB, CD81, CRYAB, MFGE8, CXADR, PDCD6IP, SLC2A1, PTGFRN, ANXA5, CD9, SLC6A8, NT5E, S100A14, SLC3A2, SLC6A20, YWHAG, EZR, RPS27A, LDHA, BASP1, GJA1, ADAM10, SNAP23, ITGAV

Column: 41598_2017_5102_MOESM6_ESM.xlsx-Basolateral-Unnamed_2
Caption: Supplementary Dataset 5
Genes (79): THBS1, ALDH2, ITGB1, SLC4A2, COL8A1, ANXA2, EZR, SLC2A1, CHMP4B, FBLN2, ALDH1A1, CD2AP, SLC2A3, RAB7A, HSPA2, CLTC, GLUD1, TUBB3, BSG, SLC3A2, CPS1, PRDX2, SDCBP, FLRT2, THBS4, HSP90AB1, ATP1A1, RAB5C, APOE, PAPLN, KRT1, TINAGL1, LOXL1, HGS, ADAM10, GNAI2, PPIA, PTPN23, VAT1, ANXA5, SFRP5, ACTC1, RLBP1, CSRP1, EEF1A1, CAT, AHCYL2, HSPD1, IDH1, ITGA6, AEBP1, SERPINC1, PDCD6IP, PYGL, MFGE8, KRT2, HSPA1A, PKM, KRT10, EDIL3, ST13, AHCY, STRA6, UGDH, ANXA4, KRT14, HSPA1B, EFEMP1, ACADS, ALB, NT5E, CD81, LDHA, GAPDH, APOA1, BEST1, ENO1, ANXA1, ACTN4

Column: 41598_2017_5102_MOESM5_ESM.xlsx-Exosome_enrichment-Unnamed_9
Caption: Supplementary Dataset 4
Genes (431): LSR, ALDOA, MYO6, NAP1L1, IQGAP1, CAPZB, CD9, GJA1, ALDH1L1, ALDH2, ARF6, ACTN3, ACTR3, DSTN, ALDH1L2, HSP90AB1, RHOB, PFN1, NAP1L4, THBS3, TUBB2B, GAS6, LCK, RLBP1, TFG, SMS, CD63, EEF2, HSPD1, ILK, AKR7A2, CA12, PEBP1, GLIPR2, PTPRA, ABCC3, MAP4K2, SH3GL1, STRA6, VAMP3, EHD1, NUDT9, PCBP2, SLC16A1, DEPP1, PGK2, ALDOC, HBZ, CD151, HELZ2, RPS8, ADAM10, TNFRSF9, ANXA1, STX12, PAPSS2, KIAA0586, GDI1, SCAMP1, BASP1, CNTN1, EPHA2, COL8A1, LDHB, CA14, ITGB1, SYPL1, EEF1D, SLC25A4, STAM2, RPE65, COMP, ITGA3, RHOA, KRT75, SLC2A3, CD44, RAC3, LOX, ACTG1, EFEMP1, ANXA5, NHERF1, ARHGDIA, YWHAB, STON1, TAGLN, UBA1, ANXA6, ERICH3, GDI2, KRT81, ACADS, M6PR, EIF4A1, AHCYL2, AEBP1, KRT1, STOM, SNAP23, ARF1, RAC1, SLC6A6, SFRP5, EEF1A1, RDH5, ACO1, CASP7, HOMER1, CHMP4B, ENO2, PYGL, YWHAH, RAB5B, ATP6V1A, PPA1, VPS4B, SLC6A8, RPL18, GNAI1, SERPINC1, CSRP1, GNB2, RAB22A, PGK1, IST1, VAT1, CANX, KMT2E, PTPRS, SPTAN1, CP, KRT82, RIGI, CSNK2A3, CXADR, ABCC1, PAFAH1B3, ACTR2, EPB41L2, DECR1, PTPN23, UEVLD, BEST1, LGALS9, KRT14, HYAL1, ENO3, HGS, VPS4A, MINK1, ZP2, PRDX1, THSD4, LIN7A, BMP7, PHLDB2, PGD, ALDH8A1, PRKCA, SFRP1, MSN, CTNND1, THBS1, TUBB4B, NIT1, RRAS, RDX, RAB21, GSTP1, ADAMTSL5, ENO1, BSG, NPTN, COL18A1, ABCC4, CHMP2A, CTNNA1, RAB5C, DLG1, CDC42, PPIA, ALB, RPS16, DPCD, IDH1, GNAO1, NEFH, SLC44A1, RAP1B, TTYH2, RHOC, HTRA1, UFD1, ANXA4, CRYAB, SOD1, CAPN5, ACTN2, HSP90AA1, ALDH1A1, CHADL, APPL1, TOX3, KRT86, CAPZA1, UGDH, MYO1D, IGFBP5, TIMP3, TBX5, UBB, CD81, PAPLN, MFGE8, CNDP2, GLUL, CFL2, TUBA1C, FASN, LMAN1, ATP1A3, SRSF3, RAB1B, PRDX2, DNAJA1, SLC26A7, DNAJA2, ITGB8, GPSM3, MDH1, TF, RAB7A, FLRT2, LOXL1, ATP6V1B2, EFR3A, GNAI2, KRT8, PRKAR2A, HSPB1, GNAQ, ATP2B4, FERMT2, TKT, ALDH9A1, RAB2B, TSG101, ST18, NUCLEOLIN, BHMT, SPATA6, CPNE2, TSPAN14, ACTC1, ANXA2, ITGA6, PTGFRN, FBLN2, NT5E, CLTC, FBN1, MZB1, TMBIM1, ITGAV, PDIA3, RPS3, ANXA11, CYSTM1, YWHAG, IGF2R, NOG, PSMA8, AP2A1, ING3, SERPINB1, CD276, JAM3, NAA10, EHD4, GPNMB, FTH1, MYL12B, CD2AP, HBA2, TFRC, RAB11B, ASL, MYH7, TINAGL1, PCBP1, PLP2, FKBP14, HSPA1B, FAH, SDCBP, EZR, CPNE3, MYOF, DPYSL2, AHCY, CD72, THY1, POGLUT3, CAPZA2, STAM, ST13, LRP1, CAP1, LASP1, PKM, KRT10, CLU, KRT83, VPS26A, HSPA5, SLC39A14, CAT, RAB13, DDAH1, CPS1, ACTN1, RAB18, CRTAP, SIRT5, NPM1, PGM1, SLC20A2, KRAS, ACTN4, CTSD, USP35, TPO, USP8, RAB2A, KRT2, RPS9, BROX, CPXM2, RAB14, BCL2A1, PSMA5, RGCC, RBP1, CFL1, GNAS, HSPA1A, TPI1, ANXA8, S100A10, CLIC6, YWHAZ, TOLLIP, ATP5F1B, ATP1A1, SERPINE2, KRT25, CCT3, AP2B1, PDGFRB, GAPDH, CLEC18B, HEATR3, APOE, STX4, SPON1, VAT1L, LAMP2, SLC2A1, ZNHIT3, YWHAE, PPP4R2, HSPA2, PDCD6IP, SLC4A2, KRT33A, CYB5R3, DNAJB2, PGAM1, AKR1A1, ITGB5, HSD17B10, SMCHD1, VTA1, ACTR1B, MYADM, LDHA, TMED10, KRT5, VCP, SNTB1, SLC3A2, APPL2, G6PD, THBS4, GPI, GLUD1, RAB10, PTPRD, TUBB3, MPP2, UTRN, ATP1A4, PFKL, ATP1B1, RAB6A, S100A16, EDIL3, MYH9, ARF4, MTNR1B, AHNAK, APOA1, ANXA7, NEDD4L, AP2M1, CHMP5, FTL, WDR1, CCT8, KCNJ13, RAB5A, SNX27, SLC7A5, VPS35, ENTPD1, MDK, KRT35, COL8A2, PTK7, ALDH1A3

Column: 41598_2017_5102_MOESM5_ESM.xlsx-Exosome_abundance-Unnamed_9
Caption: Supplementary Dataset 4
Genes (322): BHMT, PGM1, KMT2E, RLBP1, PGK1, ARF6, SFRP5, EHD1, AKR1A1, STOM, SLC26A7, HSPA1B, ATP1A3, RAB6A, CA14, AHCYL2, KRT2, KRT25, COMP, GPI, ANXA6, ALDH1A1, KCNJ13, RAB18, CLEC18B, THBS4, SDCBP, NUCLEOLIN, KRT81, TPI1, TUBB3, CAPZA1, ACTN1, UEVLD, BSG, TIMP3, FBLN2, SLC7A5, GDI1, SMCHD1, DNAJA2, KRT82, G6PD, CHMP5, RAP1B, CPNE2, GNAQ, VCP, UGDH, HTRA1, YWHAH, TF, PAPLN, CDC42, CTSD, ACTG1, RAB2A, GPNMB, CPS1, ACTR2, KRT83, CTNNA1, KRT33A, ATP5F1B, PPIA, CD44, DSTN, CCT3, ITGB1, PEBP1, CP, HSPB1, CANX, RDH5, LDHB, ITGA6, TKT, CAT, PPP4R2, EPB41L2, SERPINC1, TSG101, CHMP4B, PAFAH1B3, STRA6, CLTC, TAGLN, SLC2A1, CLU, ITGB8, EEF2, FAH, KRT1, RAB7A, RAB5C, VPS26A, NEFH, TFG, ATP1A1, RAB5A, ITGA3, SLC3A2, IDH1, ABCC3, CPXM2, CNDP2, ERICH3, DPYSL2, KRT8, FLRT2, KRT86, ADAM10, IQGAP1, PRDX2, MDK, TTYH2, MYO1D, CAP1, UTRN, CXADR, RPS9, YWHAG, CAPZA2, ENTPD1, SLC16A1, RRAS, BROX, HELZ2, PDIA3, CLIC6, PGAM1, GLUD1, ANXA1, USP8, NOG, ACTC1, FTL, APOE, MYH9, SNTB1, GNAS, ALB, PFKL, CPNE3, BASP1, HSPA2, ANXA8, LOX, SYPL1, AHCY, ATP6V1A, RHOA, KRT14, ACADS, STON1, HSPD1, ARHGDIA, HSP90AB1, YWHAE, ANXA7, SLC6A6, VPS4B, YWHAZ, SPTAN1, THBS1, CD276, HBZ, ALDH1L2, CSRP1, STAM, ACTN2, KRT10, SMS, SOD1, LDHA, VAMP3, PDGFRB, NPTN, ACTN4, UBB, ALDOC, CAPZB, HSD17B10, MDH1, AEBP1, ALDH2, ANXA5, CD63, PGK2, TMBIM1, RBP1, ANXA4, SNX27, ABCC4, IGF2R, VAT1L, EIF4A1, CD81, EPHA2, PKM, FBN1, RAB14, IGFBP5, ACO1, RAB1B, DDAH1, SCN2A, ATP6V1B2, APPL2, TPO, VTA1, THY1, NT5E, ITGB5, RAB10, TFRC, ACTN3, LRP1, CHMP2A, SH3GL1, CD72, GAPDH, ASL, EDIL3, GSTP1, RAB11B, CD9, CFL2, KIAA0586, RAC1, CD151, ST13, IST1, CHADL, EZR, GAS6, TUBB4B, MYO6, PYGL, GLIPR2, HGS, ANXA11, VAT1, RAB13, CA12, KRAS, FKBP14, WDR1, LOXL1, NEDD4L, ACTR3, TINAGL1, ALDH1A3, CRYAB, ALDH8A1, GNB2, THSD4, VPS4A, DLG1, COL18A1, HOMER1, RPE65, GNAI2, RDX, AP2A1, RGCC, CD2AP, ARF1, APOA1, HSPA5, SLC2A3, HSP90AA1, SLC6A8, TBX5, EEF1A1, PTK7, RAB22A, RAB2B, GDI2, MSN, ANXA2, ALDH9A1, ATP2B4, HSPA1A, MYOF, STAM2, ENO1, UBA1, CFL1, RAB5B, PTPN23, SLC39A14, RAB21, AHNAK, ITGAV, PTPRS, TOLLIP, SLC4A2, ST18, NHERF1, FASN, COL8A2, COL8A1, PFN1, TUBA1C, FTH1, S100A16, VPS35, DECR1, KRT75, GNAI1, MFGE8, PRDX1, CNTN1, YWHAB, PTPRA, KRT5, PDCD6IP, KRT35, BEST1, PLP2, EFEMP1

Column: 41598_2017_5102_MOESM3_ESM.xlsx-Exosome_enrichment-Unnamed_8
Caption: Supplementary Dataset 2
Genes (574): RILPL2, PRDX1, RPS27A, RHOG, RPL18, MMP14, COL1A2, ACO1, RAB7A, MYH10, MYOF, CPNE1, COL5A1, PFN2, RHOC, FHL1, BSG, PVR, CSRP1, STIP1, HSPA9, GSTP1, EEF1G, ATP1A1, KRT5, YKT6, CYFIP1, RPL7, RPL13A, CRB2, PRPH, LPP, YWHAB, GPR68, RAB10, TSG101, RALA, ICAM1, RPS26, RAB11B, TIMP3, CAPZA2, AP2A1, PDCD6IP, ACADS, TF, PRDX5, THBS1, CYSTM1, EVA1A, ANKRD24, CLIC4, RPS2, CDH2, HSD17B10, ACLY, ANXA1, ASNS, HBE1, PRKAR2A, SOD1, CD81, MOB1B, PHACTR1, TUBA1C, ATP12A, SLC2A3, STAT1, STX3, RBP1, SLC4A5, AKR7A2, GNAI2, VDAC2, STOM, EPHA2, SLC6A20, ITGA3, ATP1B1, HGS, RPL8, CD47, RAN, VPS37B, CHMP2B, MDH1, ATP1B3, CHMP4B, ATP2B1, ANXA5, SLC25A3, CPPED1, TXNL1, GAPDH, GLIPR2, ATP1A3, LGALS9, CA14, TOLLIP, MYADM, RPL15, RPLP0, NT5E, ACTR3, ILK, KRT75, EIF6, SLC25A4, RAB8A, CACNA2D1, S100A16, CD63, SPR, NME2, RAB5B, PLEKHB1, KIRREL1, RPE65, XPNPEP1, CNDP2, VCL, IGFBP7, ATOX1, PSMD14, CLTRN, PPIA, GNG12, ANXA6, CD200, S100A14, TUBB2B, FN1, RPS6, MYO1D, FDPS, ITGAV, EEF1A1, GPNMB, FLNA, HSPA5, RAB4A, FGFR2, EZR, PLS3, TTYH2, ACAT2, EHD1, SLC6A8, PSMC3, RAB5C, STRA6, PCDH17, MORC1, DCBLD2, ITGB5, LIN7C, CD44, STX12, CTSD, SERPINF1, PRAF2, YWHAQ, RPS3, RPS4X, ACTR1A, HSPB1, CP, UEVLD, RAB2B, TFG, CCT3, FSCN2, S100A10, RPL4, SRSF3, HSPD1, RAC1, SLC5A3, CTNNA1, GPM6A, HSPA1B, FKBP14, F3, PEBP1, CAT, GDI1, ABCC3, PDCD10, NAPRT, RPL27, DCTN2, GPM6B, GSDMD, SERPINH1, IST1, CTNND1, ATP2B4, SLC6A6, ANXA7, CDC50B, TLR8, ACTG1, ASL, CD2AP, STK24, GSX1, APOE, WDR1, SLC20A2, TTC13, RDH5, BST1, ACTN4, EIF3A, PI4KA, ATP2B2, CAP1, CHP1, RPL7A, RPS13, PGM1, RAB6A, ATP5F1B, SYPL1, CALD1, EGF, GNAQ, LOXL1, SYNGR2, MME, GNG2, MYO10, GDI2, CCT7, RAB14, PCDHGA7, FAH, BCAT1, VAT1, FTH1, RPS3A, WARS1, ALDH9A1, VTA1, CANX, ITGB8, NDRG1, M6PR, RPL3, PDGFRB, ARF6, RPS9, ST13, KIF5B, SLC1A5, CLTC, GNAI1, HSPA2, AHNAK, GOLGA1, EDIL3, HSPA4, RPL21, IMPA1, G6PD, SFRP5, AKR1A1, GOLGA7, ZNHIT3, PFKL, CAPN2, CLIC6, PCBP2, ECHS1, ALDH8A1, MELTF, TUBB4B, PRDX2, STXBP2, LTA4H, SERPINE2, PGAP6, RPL17, NPEPPS, STAM, ANXA4, RAC3, EEF1D, PSEN1, SERPINC1, HSP90AA1, ARHGDIA, GLUD1, SLC7A5, CPNE3, CCT4, IGFBP5, YWHAH, TMED10, DIP2B, VAT1L, NEFH, SLC25A5, FTL, SIRT5, TSPAN14, CD151, CASP7, CFL1, ANO6, TMBIM1, PGD, GAS6, RAB18, BROX, BDH2, MFGE8, RAB22A, ARF1, CYRIB, RAB29, FAM234A, MDK, RTN4, MYO1C, GLOD4, NAGLU, DNAJA2, AEBP1, PTGFRN, RALB, TSLIG3B, PTK7, KRT2, COL14A1, ENO1, SLC16A1, SNAP23, PYGL, LSR, KRT10, DYNC1I2, PLSCR3, VAMP3, ATP11A, ACTR2, ACTN1, GGT1, MX1, NHERF1, SLC2A1, UGP2, ZYX, DBI, ACTC1, NCSTN, CTNNB1, THBS4, ANXA11, CNTN1, KCNJ13, AHCY, KRAS, RLBP1, DLG1, USP37, EFEMP1, RPL5, PTGDS, TPI1, VPS4A, GJA1, HSPG2, PKM, BTAF1, RPS8, VCP, CD276, ENO3, ESYT2, SLCO1A2, RPL12, PEF1, PSMA4, YWHAG, PSAT1, SLC39A12, HSD17B12, AP2M1, CFL2, ADAM10, NAP1L4, GRB2, SRI, EFR3A, ADH5, CPNE2, UBA1, H2BC12, VPS4B, H2AC7, RPL18A, PTPRD, AARS1, STX7, ITGA6, CPS1, PFKP, MAL, A2M, QDPR, MYH9, SLC37A2, CAPG, GNA13, SLC5A5, CASK, TINAGL1, CST3, TPM1, CAPN5, SDCBP, PRSS23, TMEM98, THY1, EPB41L2, PGK1, EEF2, ARF4, AHCYL2, AR, CD9, RAP1B, GLUL, CBR3, PTPRJ, RHOA, PTGS1, CD82, AP2B1, ANXA2, CCT2, ITGB1, RAB2A, ATP2A2, RPL27A, ATP1A4, NPM1, PURA, NIBAN2, IHO1, ALDH2, MSN, PGAM1, MARCKS, TAGLN, ENAH, FBLN2, PSMA8, RPL19, IQGAP1, EIF4A1, FERMT2, NAP1L1, SCAMP4, YWHAZ, CCT8, CRYAB, TUBB6, RPS16, FLOT1, MYO6, PAFAH1B1, GNB2, RDX, RRAS, PSMA6, SCARB1, SRSF2, MVP, HSPA1A, ATP6V0C, RAP1A, GNAI3, RRH, CDC37, ADAM9, STX4, TKT, PDIA3, PPA1, ATL3, ARPC4, ADGRE5, PLP2, RAB1B, LDHA, CSF2RA, ITGA5, PLXNB3, TRPV4, SLC44A1, CLDN3, DSTN, PCDHGB6, GPRC5B, MYL12B, FLNB, ATP5F1A, RAB21, PSMA1, CXADR, PARK7, PFN1, CLU, HSP90AB1, H3-3A, KRT14, KRT1, HAPLN3, RHOB, LDHB, TCP1, ALB, FKBP1A, ARL8B, SLC23A2, GNAS, DNAJA1, CSNK2A3, NID2, S100A11, NIN, FASN, RAP2A, ERVW-1, CA12, ALDOC, FSCN1, SLC3A2, APOA1, KBTBD12, PCBP1, RAB35, RP2, DDAH1, CAPZA1, CNP, PTPRS, GPX1, ANXA8, GPRC5C, CKB, GPI, RPS25, BASP1, UGDH, IDH1, EHD2, CCT6A, RAP2B, PTPRA, EHD4, DECR1, RPL10, SLC44A2, FIGNL1, GNA11, ATP6V1G1, RPL14, GSK3B, P4HB, YWHAE, CAPZB

Column: 41598_2017_5102_MOESM3_ESM.xlsx-Exosome_abundance-Unnamed_8
Caption: Supplementary Dataset 2
Genes (568): EHD2, STX3, RPS8, EZR, THBS1, NIBAN2, RAB5B, STIP1, CNTN1, CPS1, GPX1, EFEMP1, EPHA2, TMEM98, RHOG, STX12, GPI, MMP14, ANXA11, ITGA5, IHO1, VAT1, CTSD, RAB10, YWHAH, FN1, ACTG1, PEF1, CD276, FKBP1A, ARL8B, CLIC4, SFRP5, PGM1, RTN4, TAGLN, SLC1A5, PURA, QDPR, IGFBP7, RAP2B, ESYT2, MARCKS, ITGA3, GSDMD, GNG12, RAP1A, WARS1, CNDP2, RAB35, PLP2, PTK7, TPM1, UGP2, RHOC, DCBLD2, RPS3, CD82, ATL3, RPS9, MYH9, GNAS, HSPG2, RAC1, NT5E, HSP90AA1, S100A14, STAM, GLIPR2, PCDHGB6, CLIC6, MYADM, EHD4, FASN, TCP1, CDH2, RPS27A, TUBB6, EEF1A1, EGF, STRA6, GNAQ, RPS26, CD44, SYPL1, VPS4B, RHOB, RAB2A, FIGNL1, CFL1, MSN, CA12, SCAMP4, ANXA4, ATP1A3, MFGE8, SLC23A2, EVA1A, SDCBP, CTNND1, ATP1A1, SERPINC1, PGK1, ALDH9A1, PLXNB3, RAB14, EPB41L2, DYNC1I2, EDIL3, HSD17B12, SLC5A5, RAB21, PCBP1, KRT75, CST3, ILK, CHMP2B, LIN7C, ADGRE5, CD63, STOM, SLC4A5, SRI, ATP2B2, DIP2B, SLC20A2, THY1, PTGS1, FKBP14, PGD, PAFAH1B1, ATOX1, AHCYL2, TUBB4B, SRSF2, FTH1, GNAI3, UEVLD, HSPA1B, PTPRJ, CD9, RAB22A, UGDH, TMBIM1, NIN, CHP1, PSMC3, PCDH17, MME, AEBP1, TINAGL1, H2BC12, PSMA4, HSPA9, GAS6, RPL13A, CSF2RA, CD81, SLC5A3, RAN, KCNJ13, PYGL, KRT2, RPS13, GLOD4, SLC7A5, ACTR1A, VPS37B, CPNE1, IDH1, CAT, RPL5, SCARB1, TOLLIP, ITGB8, HSPD1, PHACTR1, RPL18A, CSRP1, GDI1, HSD17B10, CA14, KIRREL1, RAB8A, ARF6, RPL7, AARS1, ALDH2, HSP90AB1, CXADR, RPLP0, SLCO1A2, AHCY, COL5A1, CCT7, GOLGA1, ANXA6, MYO6, PFN2, PCDHGA7, ACTR2, ARPC4, ACTC1, P4HB, ADAM10, BCAT1, SIRT5, NDRG1, NAP1L4, NID2, ITGB1, MYH10, HSPA5, TFG, DNAJA2, CLDN3, GNA11, GPRC5B, PRKAR2A, CRB2, STAT1, RAB4A, NCSTN, GNAI1, CLTRN, ATP2B4, GOLGA7, ATP1B3, SLC2A3, MYO10, CFL2, ARF4, RPL27A, CRYAB, GPR68, RPL14, CCT3, PPIA, RAB7A, USP37, TMED10, STX4, RPL8, M6PR, RILPL2, HBE1, PRAF2, RPS2, PLS3, GLUD1, COL1A2, CD47, SLC6A6, CYSTM1, TSPAN14, ANKRD24, GDI2, RPL3, MYO1D, GNAI2, CPNE2, NPEPPS, CNP, ERVW-1, FHL1, THBS4, BSG, VAT1L, H2AC7, GPRC5C, FTL, YKT6, DECR1, FLNA, HSPA2, TUBB2B, IST1, PSMA8, YWHAG, MOB1B, A2M, CAPZB, SLC25A5, GRB2, ADAM9, PSMD14, ENAH, RAB2B, ITGAV, MORC1, H3-3A, ANXA1, ITGB5, SLC16A1, EHD1, RPL18, STX7, ECHS1, CD2AP, IMPA1, PTPRD, CAPN2, PGAM1, RP2, CLU, ACTN1, RAB11B, FSCN2, RDH5, FLOT1, ATP6V0C, ACAT2, AHNAK, RRAS, PDCD10, IGFBP5, ATP1A4, MX1, PSEN1, UBA1, FDPS, CCT6A, CAPZA1, GSTP1, AP2M1, ATP5F1A, AKR1A1, CDC50B, APOA1, FBLN2, CYFIP1, SLC44A2, RAB5C, ARHGDIA, RPE65, RPS16, ASNS, SERPINF1, STK24, PDGFRB, RAB1B, ACTR3, SERPINE2, TTC13, ANXA2, BROX, BASP1, CLTC, PGAP6, TSG101, DNAJA1, S100A10, FLNB, BTAF1, RPS4X, SLC44A1, ATP11A, AR, NAPRT, FAM234A, RHOA, PDIA3, PFKL, PTPRS, KRT14, GPM6B, ATP2A2, ALB, PLSCR3, ANXA8, ZNHIT3, STXBP2, RPL4, G6PD, LOXL1, PRSS23, HAPLN3, FSCN1, PSMA1, TPI1, PDCD6IP, GPNMB, SOD1, TSLIG3B, YWHAB, LPP, CD200, ATP1B1, KRT10, MDK, RLBP1, SLC39A12, SPR, PSMA6, MYO1C, NME2, RPL19, LGALS9, PCBP2, CASK, ALDOC, RALA, VCP, LTA4H, MAL, TRPV4, ASL, DBI, FAH, GSK3B, F3, PFKP, CAPG, DCTN2, VAMP3, SLC25A3, SNAP23, RPL7A, S100A11, AP2A1, SLC6A20, CACNA2D1, TXNL1, ACO1, RALB, AKR7A2, ATP2B1, GJA1, BDH2, PARK7, RAP1B, RBP1, RPL15, KRT1, RPL12, VCL, PSAT1, NEFH, VDAC2, VPS4A, ABCC3, DLG1, WDR1, MDH1, HSPA4, S100A16, RPL27, DSTN, GAPDH, RPL21, SLC37A2, EIF6, AP2B1, GGT1, YWHAZ, RPS3A, NPM1, EIF4A1, CAPZA2, ALDH8A1, DDAH1, SRSF3, PRDX2, HSPA1A, COL14A1, EIF3A, LDHA, PEBP1, EEF1G, SYNGR2, CPNE3, ZYX, EEF1D, CHMP4B, FGFR2, PTPRA, NAGLU, GNA13, MYL12B, RAB29, CBR3, RAB18, CCT2, TUBA1C, ACADS, NHERF1, RPL10, PRPH, RPL17, ARF1, EFR3A, HSPB1, ANXA7, MELTF, RAB6A, ATP12A, SERPINH1, GPM6A, CYRIB, LDHB, PI4KA, SLC2A1, RAC3, ANXA5, APOE, CCT4, CSNK2A3, ACLY, TLR8, BST1, CKB, CAPN5, GNG2, KRAS, CCT8, SLC6A8, CD151, KBTBD12, ST13, CASP7, TIMP3, GSX1, CALD1, ENO1, LSR, TF, TTYH2, FERMT2, CP, PRDX5, MVP, PLEKHB1, SLC25A4, RPS6, RRH, ICAM1, XPNPEP1, MYOF, CANX, SLC3A2, PKM, YWHAE, GNB2, YWHAQ, NAP1L1, ENO3, TKT, CPPED1, GLUL, ANO6, ATP5F1B, CAP1, KRT5, PVR, RPS25, CTNNB1, EEF2, CDC37, PTGFRN, PPA1, VTA1, KIF5B, ACTN4, ADH5, PRDX1, RAP2A, RDX, HGS

Column: 41598_2017_5102_MOESM8_ESM.xlsx-Enrichment-Unnamed_9; 41598_2017_5102_MOESM8_ESM.xlsx-9_Abundance-Unnamed_9
Caption: Supplementary Dataset 7
Genes (176): ACTG1, HSPA1B, IDH2, SLC2A1, UPB1, ARG1, NAP1L4, HSPA1A, TFDP2, OTC, KRT33A, BRCC3, GCDH, ACADS, HSPG2, KRT71, PLEKHO2, ENTPD1, ACTN4, ASL, KRT13, DECR1, MSN, ITGB1, TUBB4B, ATP1B1, LOX, CFAP97, TUBA1C, C3, REP15, CLTC, HSD17B10, UGDH, LOXL1, APP, PCCA, ATP5F1B, ADAMTSL5, PCOLCE2, KHK, ANXA4, MDK, COL18A1, AEBP1, IDH1, RPS9, PKM, RAB13, ALDH1A1, IGFBP5, LGALS1, KLK1, BMP7, SENP6, COL8A2, KRT81, ALDH9A1, NUCLEOLIN, ALB, OLFM1, NPM1, ANXA5, MFGE8, THBS1, EPHX2, TINAGL1, BHMT, RPL7, SERPINC1, PTPRN2, KRT5, ALDH1A3, ACTC1, GAS6, ALDH1L1, CPS1, CPXM2, CLU, ARHGAP28, HSPA5, CTSD, ATP5F1A, COMP, GOLGA1, AOX1, SRSF3, HSPD1, CD9, COL5A1, PGM1, GALNT15, PRPH, SLC3A2, SFRP1, A2M, ANXA1, NOG, CLEC18A, CD81, SERPINE2, TIMP3, LY75, CFL1, HBA1, ALDH8A1, SLC25A31, ENO1, THBS3, ATP12A, ACAA2, FBN2, B3GNT6, ALDH1B1, RDH5, APOE, FBLN2, TNN, LIPG, MYH9, KRT2, AMTN, CABCOCO1, STK10, HSP90AB1, PGK1, CHADL, ARFGAP2, TF, ATP1A1, ACAA1, GLUD1, EFEMP1, H2BC12, KRT82, APOA1, SDCBP, GAPDH, KRT10, ANXA2, WDFY1, ANXA6, TST, RPL18, KRT25, PAPLN, ALDH2, SLIT3, ACSS3, KRT1, TARDBP, PPP4R2, RPS8, AHCY, LDHA, FAH, ANKRD33B, DPYS, ARHGEF25, PYGL, COL8A1, ALDH7A1, EDIL3, TNXB, SFRP5, HTRA1, THSD4, ZNF467, MYOF, EEF1A1, HBB, DPYD, FN1, CEP250, UBB, CAT

Column: 41598_2017_Article_5102.nxml--Gene_name
Caption: analyses, the criterion for robustly co-enriched proteins are those within a two-fold (2.0 to 0.**5**)  Bidirectionally released proteins found among proteins enriched within a three-fold of Syntenin-1 in apical and basolateral exosome preparations from polarized RPE monolayersBasolateralSDCBPCD81ST13PDCD6IPHSPA1BANXA1ANXA2ADAM10HSPA2EDIL3NT5ESLC2A1
Genes (12): EDIL3, ADAM10, HSPA2, HSPA1B, ST13, PDCD6IP, SDCBP, NT5E, ANXA1, CD81, SLC2A1, ANXA2

Column: 41598_2017_5102_MOESM2_ESM.xlsx-Exosome_enrichment-Unnamed_9
Caption: Supplementary Dataset 1
Genes (338): GPM6B, TSPAN9, IGFBP5, ACTC1, KCNIP4, ATP11A, LDHA, EGF, IQGAP1, YWHAH, PDGFRB, RPL7, HSP90AA1, MYH2, GPRC5B, ANXA1, SLC25A3, SRSF6, IGFBP7, DNAJA2, PGAM1, MYH9, LDHB, SHLD1, PRDX1, CANX, DECR1, ACAA1, RPL35, NAP1L4, RAB2A, YWHAG, ARF3, TSG101, CPNE8, CKB, RALB, PPIA, ST13, SYPL1, TUBA1A, CLTC, PFN1, UGDH, NT5E, STX3, RPS8, GPI, STRA6, CAT, CAP1, MSN, CHMP5, EFEMP1, MYO1D, RPS16, GNAQ, RAB11A, ATP1B1, GNAI2, SLC39A12, PGK1, MYH10, YWHAB, PRPH, RPL17, KRT5, ACTN4, CRYAB, FN1, CTNND1, ERICH3, CTSD, TXN, CD9, SERPINC1, KRT14, PLS3, KRT1, GNAS, CPNE2, BSG, YWHAE, RPL19, A2M, STX4, RPS27A, CFL2, CAMK2D, IDH1, RPL18, BCAT1, SLC5A3, RAC3, CST3, ARF1, SLC6A20, PDIA3, ST6GAL1, ALDH8A1, RALA, RBP1, CP, ANXA5, GNAI3, IST1, CFL1, ANXA4, PTK7, CDC50A, FAM234A, FLNA, ATP1A3, H1-5, VCL, NEFL, ANXA11, RAB14, ATP1A2, THBS1, ENO3, CFAP97, TYRP1, GDI1, RPLP0, RPL4, KRT10, RPL15, RAB1A, RPL10, VAT1L, ATP5F1A, CA14, RPL24, PPA1, RPL5, EDIL3, STOM, VIM, RPL27A, P4HB, F3, CPS1, RAB7A, KRT2, DES, RAP1B, ENO1, CACNA2D1, VAMP3, CD44, MDH1, RAB39A, RAB5A, ATP12A, HTRA1, PRSS23, DDX3X, S100A14, RPS6, CXADR, PEBP1, EZR, TTYH2, RPS3A, HSPD1, SLC2A1, HSPA5, PTGDS, EEF1A1, PKM, NME2, SERPINF1, GSN, CD63, ARHGDIA, ADAM10, RAB5C, SLC6A8, RPL6, PDCD6, HSPA1B, MME, SLC5A5, VDAC2, EPB41L2, APOE, ITGB1, CD82, GNB2, CPNE3, HSPA6, GSTP1, GLUD1, CDC42, SLC2A3, ANXA2, ACO1, THY1, MYO6, CD276, FAM20A, VAT1, TAGLN, HSPA2, SSB, CNDP2, EPHA2, ATXN3, ANXA8, CD151, TPI1, SLC13A3, SRSF3, HSPB1, CYSTM1, GDI2, GJA1, RPS2, NDUFA13, CSRP1, AHCY, BASP1, SLC7A5, RAB10, RPL13, RAP1A, ATP2B2, MFGE8, GAPDH, MDK, GPRC5C, FASN, TXNL1, CALR, CKAP4, CD81, RPS9, MYADM, NRAS, PTGFRN, ATP2B4, EFCAB12, KRT3, MYL9, APOA1, SLC3A2, KCNJ13, INA, RPL14, ACTG1, VCP, SLC25A4, CDK4, ATP2B1, RPS3, ATP4A, CAPZB, HSP90AB1, PTPRA, ITGB8, H2AZ1, PRDX6, NAP1L1, PRDX2, WDR1, RPL3, SFRP5, RPS13, HSPA8, ALDH2, FTH1, SLC16A1, PDCD6IP, ITGB5, MMP14, YWHAZ, COL11A1, EEF2, ACTN1, COMP, CLIC6, RRAS, SDCBP, RPL13A, SNAP23, JAM3, GPM6A, SLC23A2, ITGAV, FSCN1, ALB, RDH5, RPL21, RPL8, SRSF2, MVP, H2BC12, EHD1, AEBP1, ATP5F1B, RDX, MYO1C, RLBP1, CAPZA1, H1-6, ANXA7, RPL18A, PTPRD, AHCYL2, NHERF1, RPL36, SERPINH1, CLU, RPL27, HSP90B1, BST1, MYO10, ANXA6, AKR1A1, TUBB, EHD3, MYOF, RPL7A, SRSF1, ATP1A1, CLIC4, PYGL, RPS26, COL1A1, RPS4X, ADSS1, THBS4, RHOA, TTR, RUFY2, GNAI1, TKT

Column: 41598_2017_5102_MOESM2_ESM.xlsx-Exosome_abundance-Unnamed_9
Caption: Supplementary Dataset 1
Genes (333): ITGAV, S100A14, SLC25A3, ACAA1, ADAM10, GSN, SLC2A1, VAT1L, SFRP5, RPS8, YWHAB, CD44, NEFL, YWHAG, LDHB, KRT1, RPL7A, ATP1A3, APOA1, PPA1, DECR1, ACTC1, CPNE3, SHLD1, SLC5A5, RPLP0, RAB39A, ANXA1, CLIC6, CD63, H1-6, ENO3, H2AZ1, PDCD6, RRAS, RAB5C, FN1, TUBB, RUFY2, ITGB8, RALB, SLC6A20, IGFBP7, STOM, KCNIP4, CFL2, GSTP1, RPL6, PRDX2, PDCD6IP, SLC7A5, EGF, GJA1, HSPB1, CALR, IDH1, HSP90AB1, GPI, TYRP1, RAB7A, CHMP5, HSPA5, ATP5F1A, ATP4A, GNAI3, ARF3, SRSF6, ANXA6, CAMK2D, PTGDS, ARHGDIA, COMP, AEBP1, RAB2A, GNAI2, CKAP4, PRDX1, TPI1, FASN, RAP1B, RPL15, SYPL1, ARF1, MYH2, MFGE8, ACO1, RPL8, PDIA3, RPL4, HSP90AA1, STX4, EZR, FLNA, SLC25A4, MVP, KRT14, AHCYL2, AHCY, RPS27A, ATP12A, ALB, TTR, TAGLN, EEF2, UGDH, EFEMP1, MYH9, TXNL1, HSPA2, APOE, RPS9, SLC3A2, EDIL3, HSPA6, CD82, ERICH3, SLC2A3, VAT1, DDX3X, BST1, CSRP1, COL1A1, RALA, CLTC, SLC5A3, PRPH, PKM, SRSF3, RPS3A, BCAT1, MYOF, ANXA7, PTPRD, ACTG1, RPL5, CST3, SSB, H1-5, NAP1L4, EHD1, SRSF1, KRT5, FAM20A, PFN1, RAP1A, MYO1C, ACTN1, FAM234A, CKB, ATP2B4, RPL21, CLIC4, EPHA2, ATP1A1, VAMP3, PTGFRN, RPL36, MMP14, PRSS23, COL11A1, ATP2B1, CRYAB, BSG, SLC6A8, PLS3, SNAP23, ANXA8, CD276, RPL3, RPS4X, RHOA, PPIA, THY1, RLBP1, RBP1, MSN, FSCN1, NAP1L1, HSPD1, CANX, TTYH2, CD9, PGAM1, DES, GPRC5B, ATP1A2, ENO1, KCNJ13, HSPA1B, RPL17, PGK1, EFCAB12, VCL, PRDX6, ALDH2, CXADR, RPS16, IGFBP5, RPS3, WDR1, GNAI1, CTSD, RPL13A, TXN, MME, LDHA, ST6GAL1, ITGB1, THBS1, SLC39A12, EPB41L2, CLU, ATP2B2, SLC23A2, RAB14, SLC16A1, RDX, PEBP1, VIM, RPL10, GNAS, RPL14, RPL7, F3, CAT, RPS26, GNAQ, RPS13, MYO1D, SERPINH1, RPL27A, GPM6B, AKR1A1, SLC13A3, BASP1, CD81, ANXA5, STRA6, CP, RDH5, ANXA4, GDI2, TUBA1A, A2M, MYO10, GPM6A, PYGL, NHERF1, ANXA11, CPNE8, CD151, CPS1, MYO6, CPNE2, STX3, RAB10, MYL9, PTPRA, MYH10, H2BC12, CNDP2, CAP1, IST1, MYADM, P4HB, RPL13, RAC3, PDGFRB, CFAP97, RPS2, RPL19, TKT, ACTN4, NT5E, CDK4, YWHAZ, SERPINF1, RPL24, KRT10, SDCBP, RPL35, ALDH8A1, CAPZB, RPS6, VCP, SRSF2, HTRA1, RAB11A, CDC42, ATP1B1, EEF1A1, HSPA8, THBS4, CDC50A, ITGB5, INA, MDH1, GPRC5C, GLUD1, CA14, RPL18, GAPDH, NME2, CAPZA1, CACNA2D1, GNB2, NRAS, ST13, JAM3, IQGAP1, PTK7, CFL1, ANXA2, KRT2, RAB5A, ATP5F1B, NDUFA13, ATP11A, VDAC2, TSG101, FTH1, RAB1A, GDI1, CYSTM1, CTNND1, RPL27, DNAJA2, YWHAE, KRT3, MDK, ADSS1, RPL18A, YWHAH

Column: 41598_2017_5102_MOESM4_ESM.xlsx-Exosome_enrichment-Unnamed_9; 41598_2017_5102_MOESM4_ESM.xlsx-Exosome_abundance-Unnamed_9
Caption: Supplementary Dataset 3
Genes (126): TUBB3, MFGE8, PTPN23, EEF1A1, PKM, ALB, EDIL3, HSPD1, PAPLN, CPS1, LOXL1, EZR, SERPINF1, NT5E, RHOA, KRT14, LGALS9, KRT6A, GNAI2, ALDH2, CHMP5, ACTB, DNAJA2, SLC2A3, SAC3D1, ANXA4, PYGL, CSRP1, APOA1, HGS, CAT, ACADS, KRT1, SFRP5, CD151, LDHA, PPIA, ATP2B3, NKIRAS1, CD2AP, TRIM33, PDCD6IP, ENO1, ACTC1, CLTC, FBXL18, PGK1, GPI, TSPAN7, GSTP1, ANXA2, BASP1, ADAM10, CA12, MYADM, MAP3K14, COL8A1, CHMP4B, BEST1, SLC4A2, RAP2A, AHCYL2, FLRT2, WDR1, SLC3A2, UGDH, THBS4, APOE, ALDOA, FLT3, RAB5C, THBS1, ITGA6, FBLN2, FRMD1, GLUD1, STRA6, RPS27A, CD81, VAT1, KCTD12, PTPRD, PLP2, HSPA1B, SDCBP, NAV2, TUBA1A, HSPA2, KRT75, SLC2A1, ITGB1, TINAGL1, KRT2, TUBB4A, HSPA1A, CD40, ATP1A1, DLG1, HBB, SLC39A14, ATP1B1, SERPINC1, ALDH8A1, AEBP1, NEDD4L, RAB5B, RYBP, RLBP1, EFEMP1, ANXA5, KRT71, ATP12A, HSP90AB1, ACTN4, PRDX2, ALDH1A1, ST13, ANXA1, KRT10, AHCY, RAB7A, RAC1, BSG, IDH1, ITGAV, GAPDH

Column: 41598_2017_5102_MOESM7_ESM.xlsx-Enrichment-Unnamed_9; 41598_2017_5102_MOESM7_ESM.xlsx-9_Abundance-Unnamed_9
Caption: Supplementary Dataset 6
Genes (404): HSPB1, SLC25A5, HSP90B1, TUBB2B, RPSA, ATP5F1B, LDHA, PFN1, GDI2, RPL18A, ENO1, VCP, TUBB1, SLC25A4, AHCYL1, MYH11, PKM, ANXA11, NUCLEOLIN, CYSTM1, COL14A1, DSTN, HSPA1B, ANXA7, COL5A1, SLC4A5, ESX1, HSPA5, SLC25A13, ACTN1, ATP11A, A2M, MVP, RPS23, NAP1L4, ADH7, VDAC2, PRPH, CCT3, RAB2A, VAMP3, G6PD, SLC2A3, CLU, GNB2, HSPG2, CYB5B, RRAS, MDH2, PDCD6IP, THBS1, ACTG1, SLC2A1, KRT6A, ANXA8, TIMP3, RHOA, RARA, SUMO3, KRT1, DECR1, GDI1, SOD1, KRT10, SPATS2L, TUBA4A, GNAI3, RPLP0, TAGLN, RPS18, FAH, TUBB6, CRYAB, WNT5A, ANXA1, MYOF, CA14, PHB2, COL18A1, PPIA, EIF5B, RALA, CAPN1, COL1A2, CAT, SERPINC1, MSN, PGAM1, SLC3A2, S100A10, MYH10, PPIB, PTPRD, FLNB, TPO, RPL34, CD276, RPL8, CAV1, RAB6A, BMP6, ANXA6, COL1A1, RPS8, GYS1, MX1, PURA, NID2, ALDH7A1, RPL7, RPS2, TMBIM1, ATP2B3, PRSS23, VAT1, SLC25A3, COL8A2, BHMT, RAB1B, CD44, FASN, ALB, UGDH, RPS7, ATP2B2, CSNK2A3, SLIT3, CHADL, TF, RPL27, RPL36, MAPKBP1, GLS, APOA1, CLIC6, CPS1, GSTP1, NOG, PDGFRB, CD151, MYH9, RPL23A, KRT2, MFGE8, RPL21, FERMT2, ADCY8, THBS4, GNAQ, NT5E, EEF2, KCNJ13, KRT14, DDOST, FLNA, SRSF2, MMP13, NPM1, TNC, ITGA3, AHCY, SDCBP, RPL14, GPI, TMED7, RPL7A, CST3, TKT, GNAI2, KRT75, ASL, CKB, KRAS, ACADS, GAPDH, ALDOA, ALDH2, CNDP2, THBS3, SERPINH1, CFL2, SFRP5, PCOLCE, SLC16A1, MYO1D, GNAI1, PAPLN, PABPN1L, TUFM, ADAMTSL5, TNXB, TUBA1A, RPS11, RPL24, SUB1, ANXA2, RPLP1, TUBB4B, HTRA1, PYGL, HADHA, MYO6, COL11A1, ACAA1, ITGA5, PARK7, RPS4X, KCNK10, LGALS3BP, TTC13, GNAS, CHSY3, HBB, ETFA, SLIT2, RLBP1, PKLR, HSPA9, NME2, HSP90AB1, C1QTNF6, STOM, RPS9, SPRING1, PGK1, MAP7D3, HIRA, PGM1, RAB2B, RDH5, LDHB, FBN2, YWHAQ, EIF4A1, ANXA10, HSP90AA1, H1-5, MDK, PTK7, LOXL1, RPN1, CANX, IGFBP5, GNAO1, RPL9, ECHS1, RPS25, TSLIG3B, ALDH1L1, NHERF1, NEFL, KIF2B, VAT1L, SLC23A2, LIPG, SPP1, C3, AHNAK, CD58, CSNK2B, ATL3, CKAP4, RPL12, CYP2J2, H1-2, THY1, PDHB, CLEC16A, ASTN1, ACTR2, RDX, COL8A1, FTH1, RTN4, DPYS, ITGAV, EZR, GLUD1, LOXL2, RAP1A, EZH2, GOLGA3, ALDH8A1, HSPA1A, RAP1B, RAB14, MYL12B, WDR1, PDIA6, PRDX3, DLST, MYADM, PDIA3, EDIL3, RPL4, RPL5, RPS3, GCM2, RPS6, UBA1, TINAGL1, CD46, ALDH1A1, ATP1A1, RPL17, CFL1, ATP1B1, SLC25A11, MATN4, RPL10, H2BC21, ARHGDIA, RAB11B, ATP5F1A, COMP, HSPA2, EHD1, RPL11, RBP1, RPL13, RPL27A, RAN, PLS3, CD81, RPL18, ANXA5, FGFR2, HSD17B12, RPS13, SCARB2, IQGAP1, CTSD, TMED10, HSPD1, HSD17B10, GNA13, H3-3B, RPS24, EEF1A1, IDH2, RPS3A, HNRNPU, EFEMP1, ITGB8, RPL26L1, MDH1, CKM, ACTA2, CD47, RBMX, ACTN4, RAC1, RPL15, H2AC7, PHB1, MRPL38, ARF6, ANXA4, CSRP1, UBTF, BSG, P4HB, RPL19, TBC1D16, C15orf40, SERPINE2, TPI1, SUPT6H, ARF4, RPL3, BASP1, ALDH1A3, FTL, CYP26B1, EEF1G, CLTC, CAP1, GC, RPS16, FN1, PRDX1, RPL13A, NAP1L1, EPCIP, TMED9, MYO1C, CPNE5, RAB10, GPNMB, RAB7A, ATRX, SRSF3, IDH1, AEBP1, ITGB1, RPS27A, CAPN2, SRSF7, ANGPTL7, ARF1, CPNE2, HDAC2, RAB5C, APOE
